Source: Rummagene, which extracts columns of genes from supplementary tables. Genes are given as human symbols even where the study used another organism, and not in the table's order.

Genes (546): RPS20, PRMT7, NLN, GPLD1, MAP3K5, PEX11A, RBMS1, RNF24, SIRPA, HERC1, ASH1L, LIAS, GEMIN5, RPL10, COX18, RBM24, UAP1L1, EIF2D, RPL6, RNF207, ATP5F1E, ZNF688, ACSF3, PEX7, GIN1, TRIM62, STXBP1, CCDC149, COX4I1, ZNF774, STOML1, MLLT10, RPL19, ZNF621, SATB2, MTMR10, RNF170, SNX24, SNAPC5, PRRT1, ZNF592, RPS6, PPFIA3, NFE2L2, RBM43, CLYBL, TAOK3, LARP7, ULK4, PRDX6, ROCK2, OGFOD2, NUP54, HDAC3, UGGT1, UBR3, MIPEP, TYW3, IFI27L2, EIF5A, RPL14, NR1D1, RPL24, SKIC2, PMAIP1, LBH, UBE2D3, UBR1, LRCH2, TBCA, SLC26A6, BTBD1, ZC3H12C, RPL27A, SLC27A5, GUF1, ZMIZ2, CSPG4, PCGF3, UBE2Q2, TSC22D1, NDUFAF2, C2orf42, USP10, AHDC1, PSMA7, ZNF784, MRNIP, YKT6, TOMM70, SKP1, UNC45A, FADD, FNIP1, FICD, MICALL2, DOK4, GPR135, SHQ1, ZC3HAV1, PEG10, ADCK1, ABRAXAS1, LRRC42, ANKRD44, RPL13A, TANK, SIVA1, ZNF697, ADAM12, OXNAD1, MYO6, MBLAC2, RPS23, SMAD5, NOB1, TRUB1, ZNF407, MYO9A, RIOX2, IL1RAP, TET1, RPL32, SRPX, FLCN, CIBAR1, RPS25, PCGF5, RPS29, RPS24, LYRM2, TAMM41, LEMD3, CARM1, BRD4, POFUT3, ERICH1, TICAM1, MAP10, GSTCD, COPS4, TCEAL3, MAML2, UNC5B, SYS1, CASP6, RNPC3, CEP70, ACAA2, ADCK5, STAT5A, RPL31, JMJD1C, ZNF506, BLOC1S3, FKBP3, NIPA2, RPS13, TMEM87A, PPAN, BTF3, NAA38, GCNA, RPL29, PLEKHB2, POLR2M, RBM19, HYAL2, SRGAP1, USE1, COL16A1, ATP5PB, CEP112, EBAG9, RIDA, SLC1A4, MEST, SPATA33, ZNF22, NDUFS4, MAT2B, TENT4B, PAPOLA, ZC3H10, SLC6A16, BOD1, FPGS, R3HCC1, PGPEP1, PSMC1, BEST1, TKT, TMA7, SBNO2, RPL7, NIPAL3, CACNA1H, AHCY, ZSCAN12, MLXIP, MED7, ZNF142, FAM20C, JAG2, NSMCE3, IFT88, EDC4, CHST14, NUDT4, ZNF217, FIS1, PIGU, BMERB1, SF3B3, INO80, SERINC2, ASH2L, ASB8, RPL10A, CCDC82, VPS9D1, PRR5, FASTKD5, CRTC1, UTP4, PRDX3, KAT14, MBD3, IFNGR2, SPG11, TRAPPC2L, ACADM, PTAR1, NFATC3, KLF13, TRAF3IP2, RANBP9, DOCK10, ATP7A, RPSA, TANC2, TJP1, ENOX2, QTGAL, ITGAV, ATL1, PPP1R3C, ZMYM4, EIF3E, XIAP, RPS18, DZANK1, PPP4R2, DDX28, EXOSC1, TDRD7, SMOX, CDKN2A, STAT2, ZNF703, ASAP2, HINT1, CRYZ, SGK3, SORCS2, SLC44A1, GSE1, PFDN4, ADGRL2, USF2, RPS19, DENND4A, MAP2K6, NUDT7, ARHGEF1, WHAMM, CROCC, GPKOW, KDSR, ABHD2, CDC123, ALDH7A1, DHTKD1, FAM78A, CDK6, RNF113A, PCMT1, FMNL3, ZEB2, PARD3, HIF1A, PLXNA2, PLEKHG3, EIF4E, STOML2, GFOD2, GTF3A, NANS, RPL15, CPNE1, MFAP1, ARIH1, KHDRBS3, MICU3, RABEP2, RPL13, RPS8, OCIAD1, NIPA1, FRMD5, ZFP1, ZNF581, NMI, MTREX, PPID, TFEB, IPO11, FAM168A, CCDC93, TMEM86A, UIMC1, CTU2, ASB13, OLFML2A, CHMP2A, UBXN4, PDK3, HMCES, NGRN, MCCC2, CNOT8, SESTD1, TCEAL1, NADK2, TRPT1, AKAP13, DENND6B, EFNA4, NPAS2, DCAF11, EPS8, BLOC1S4, TMEM167A, THBS2, HSP90AA1, PPP1R15A, UBE2K, NAP1L1, HCFC2, LDLR, RPS5, TMEM62, KARS1, KIAA0753, VDAC1, RPP38, SVIP, CALM1, MTMR2, CMIP, RPP25L, XKR6, PPP1R7, CDHR3, GOSR1, EBPL, TBC1D10B, TMEM231, PPA2, TTC8, ARMC2, NGLY1, ARMCX1, LATS1, PRELID1, HSPA9, SLC9A6, PIGBOS1, ATP10A, EHBP1, CSTF1, MICAL1, SPRED1, NAA50, HSP90AB1, DGKI, CENPC, POLG, FAM216A, TMEM69, INTS8, GINS2, DPH5, HERC2, FAIM, RFTN2, RBM22, SEC22C, ZNF653, MRPL11, SNX5, TMCO6, SPIDR, UBE3A, EHHADH, OPHN1, FUBP1, NPM1, SUGT1, CRIPT, APRT, MYO5A, NDRG1, TDRP, CDC23, PRKD1, LOXL1, NUDCD3, BLOC1S6, VPS39, RPGRIP1L, B3GALNT1, BTBD3, AEBP1, NFIC, CDPF1, OPA3, PREP, ASB7, SPPL3, LYPLA1, B2M, PCDHGC5, OTULIN, BAMBI, GSDME, IMPDH2, UQCRB, CFAP263, KMT2E, CDC14B, HOOK2, RPL21, MAGI2, ETS2, RPL37, TMEM107, SERGEF, COX6C, YTHDC2, TXNDC17, RAD17, MRPS27, RPL9, TLK1, UBA5, HERC6, THAP11, CCDC117, UBE2J2, MOSPD2, ZNF561, ETV3, HECTD2, NAE1, DNAJC8, BHLHE41, GLI2, RTRAF, ATPAF1, NAP1L5, CETN3, VPS35, ENPP1, ARMC5, ZNF354A, RPS3A, RPL5, ZNF718, SSBP4, SAMD9, HSD17B4, CCNG1, CMTR2, EEIG1, ANKRD16, C17orf67, MRPS18B, RPS9, RARA, ZCCHC24, ARHGEF11, MX1, ACAD9, NIPSNAP1, HABP4, PDP2, TRDMT1, HOMER3, PAN3, RPL34, TNK2, SCRN3, PLXNB3, NSRP1, COL11A2, RAB3IP, GPRASP2, GGN, USP8, POPDC1, AKIRIN2, UBP1, SERPINE2, CNOT1, MAP1A, PPWD1, ZXDA, PIP4P1, ARID5A, NUTF2, DSTYK, AMPD2, RANGRF, LYRM1, WDR59, CHM, MATN2, ZNF524, RETREG1, ZXDB, TRNT1, ATP5F1C, CWC27, CRYAB, SCAMP1, NDUFC1, CLCC1, HMOX2, RAVER2, QARS1, RNF166, NCOA1, FBXL8, FOXO3, TAP1
Column: mmc2.xlsx-Sign_Cor_Genes-Significantly_correlating_Genes_for_Delta24-RGD

Genes (259): RGMB, SENP8, ST7, RAB27A, UBE2Q2, TRIR, FZD1, MOB4, THY1, LETM2, EXTL3, CD164, PPA2, ZNF879, NEURL4, ZNF446, FAT4, BAIAP2, MAPKAP1, LIG4, PCDH18, VAMP2, GAREM1, VARS1, ECI1, SCMH1, ERCC2, VAV2, ALS2, SHROOM2, PCSK7, EXOC6, ADK, KLHDC4, EIF2S2, DDX41, SIRT1, BTN2A2, AMOT, ZNF367, KLHL36, GSTM3, TMEM17, TMEM38A, SLC6A8, RNF13, SEMA4G, TNC, TDG, LRFN4, DNM3, TNFAIP2, RANGRF, ELP5, SLC35B2, FBXL7, YWHAE, ABHD18, STT3B, SPRY2, FARS2, PLEKHH2, SARM1, NRP2, RAB30, NT5DC3, INA, ZNF354A, CFLAR, SLC22A17, NFATC1, ADPRM, TRMT44, M6PR, JRK, SOX9, PLPP2, PDS5A, ZNF557, NUAK2, DOP1B, AGPAT3, AP3M1, PEX12, RIC8B, USP11, TLCD5, FZD4, EPRS1, TATDN2, CDK18, PRKAR1B, C2CD2, PELP1, LPCAT4, ZFP36L2, GPR153, CTC1, B3GALNT1, DMXL1, KIF5B, DPY19L1, USP10, TAF12, CMTM6, LARP1B, PCBD1, DMAP1, SUCO, BCLAF3, AUTS2, RXYLT1, FLOT1, CLK4, MEIS2, THAP3, U2AF1L4, KIF16B, MTIF3, TBC1D22B, CYBC1, COL9A2, SORBS1, SLC35E3, SAMD15, RASAL2, SUGCT, SUCLA2, TOR3A, RCN3, CMTM4, STX8, MTAP, THSD1, CASP3, TCEANC2, ADGRL2, RBM39, STIP1, TLE5, MLF1, ORAI2, CCSAP, LGR4, MPC2, GSE1, SENP3, STK32C, FER, ABCD3, CDC25B, TMEM178B, TP53I11, TSHZ1, SNX30, IPO11, TTC7B, TTC13, ACSF3, NAV2, ZCCHC4, EIF5A, BEX3, FSCN1, PDRG1, SNX7, SDC1, RAB11A, PCDHGA5, NUDT7, MBD3, ITCH, ABCA3, HDAC9, TTC19, CALM3, GTF2H2, MAP2K4, ULK3, DACT3, SGK3, RRS1, MTARC2, PHF21A, SLC25A4, CYB561D2, BLOC1S6, RIOK2, FAM89A, CDKN2A, PCOLCE2, SH3GLB2, ALKBH5, AKAP17A, SESTD1, TFPI, TMEM14A, UEVLD, CHST14, CFL2, PPP1R12B, TTC21A, UBE2G1, HEATR5B, PGGT1B, FAAP24, HID1, SIN3A, ZNF770, RMND5B, FGD4, SH3BP5, PLEKHA4, PPP2R2D, CGRRF1, IMMP2L, SLC29A1, SLC24A1, PEX19, AGO1, IPO5, TNPO1, CALM2, TERF2IP, CTHRC1, NCKIPSD, MIF4GD, ARHGEF1, MED11, FGFR3, PRPSAP2, MSRB2, N4BP2L1, ZNF354B, BLTP3A, ADAM17, SPHK2, BANP, CDC73, AGO3, TMEM143, TNFSF4, PDIA6, NDRG3, COMMD9, TTYH3, BACE2, TOM1L1, ELMOD3, NAP1L3, ARMC1, MYO5C, WAC, SLC25A11, NCBP2, SYNGR3, RNASEH1, CSNK2A1, DCLRE1C
Column: mmc2.xlsx-Sign_Cor_Genes-Significantly_correlating_Genes_for_rQNestin_34_5v1

Genes (633): DPY19L1, MED21, GDPD5, NAB1, SLC30A6, ZFC3H1, ACER3, OPN3, POLK, SUN2, TRMT112, NSDHL, DGKZ, CHD3, PHKA2, PUDP, CFDP1, ZSCAN5A, POR, TIMM21, MFGE8, EOLA2, DNAJC18, PRRC1, ACSF2, THRAP3, SSBP1, ZNF823, SNAI1, SEC31A, EMC10, PPTC7, PYGL, CREBRF, RMDN3, NISCH, DAB2IP, WDR26, CASP7, IQCE, SNX18, TENM2, TP53, ICAM3, PFKP, HK2, SIRAL1, FAAP100, KDM4B, NPDC1, PPP1R12B, DUSP28, TRMT1, NR2F2, BUD31, MPV17L2, STMP1, YTHDF2, NFKBIL1, MAP1A, USP45, ATP23, VCAN, TPST1, WNK3, FAM216A, METTL4, GID8, PIM2, DPP3, FOXN3, REL, MTMR3, WDR37, TRAF7, DLC1, ARL10, PDIA4, SH3BP5L, LARP1, SLC25A13, IDE, ARID4B, RTL6, ZNF70, SPTSSA, OXSR1, LPCAT3, SEC16A, RESF1, FBXO17, KHDC1, COMMD1, ZNF592, USP20, CHMP6, CCNE1, GPSM1, MYO1B, POP4, ZFP64, CAMSAP1, TMEM47, HAPLN3, SPR, YY1, PIANP, ZNF444, ENG, DDX56, IL27RA, ACOT13, RFC1, SLC25A39, PURA, HIBADH, NR2C1, ATP10A, ZMIZ1, MDH1, RND3, B3GALT1, STARD13, OXCT1, AHCYL1, MRPL34, PSMC2, WHRN, NDUFC2, HYOU1, BICD2, ZC3H13, ZNF468, METTL14, COMMD7, EML4, PLEKHO2, QTRT1, TBC1D8, DPYSL4, RBX1, GPALPP1, SLU7, PML, SRC, NAMPT, AGRN, PTPN23, RXRA, CYRIB, MTMR4, GMEB1, YES1, SH3BGRL2, EPHB4, GLRX3, CNST, HACL2, SENP2, ABCB7, MT-ND2, TMED4, IQGAP2, APIP, IP6K1, SNX33, PRRC2B, DNAJC5, LYPLAL1, ZNF75D, CYREN, COQ6, NRP2, ERBIN, MPP1, PHKG2, RXRB, ORC2, FAAP24, ALG13, TXNL1, AMMECR1, MAP3K10, EIF1AX, ELAC1, SLC35A1, NPEPPS, MTCH2, ARPC1A, TSC22D1, ADAMTS10, ABHD11, ALKBH8, KIF3A, WDR6, ZNF707, ZNF37A, ZNF57, ZNF182, KAT2A, GLA, RTL8A, BOLA3, MIA3, SERPINI1, DNAJB4, MCRIP1, ABL2, KLF13, CDC42EP3, VPS39, BABAM2, PPFIA4, TSC22D3, UQCRFS1, NYNRIN, MARF1, BOD1L1, PHPT1, FEM1B, FRMD4A, ATP6V1F, UGDH, DDIAS, NKAP, PDHA1, MAP4K3, GPANK1, ANKRD37, SIPA1L3, UMAD1, MTM1, PEA15, MGRN1, ABL1, TSPAN13, RASA4, FAM168A, FAM114A2, UBE3D, TSC1, COX6B1, LRRCC1, LMBRD2, ZNF281, RBBP7, ALG8, SLC1A1, MOB1B, ARMCX2, SLC71A2, RNF208, OTUD3, CROT, CCDC127, DCPS, AK1, SCHIP1, DEAF1, UPF3B, AZI2, FXN, SHTN1, LARS1, CLK3, TRIM8, FNDC4, CUBN, AFF3, CDK5, RNF114, MRPL3, SS18, MAPK7, FYCO1, BRD1, HDAC5, COQ10A, DFFA, XRN1, NARS2, MREG, JADE1, HSD17B10, SLC41A1, DDX41, NAA25, FAM53C, ARHGAP24, PCDHGB2, RABGAP1, RGS17, SPATS2L, ATP5F1E, STRIP2, MARCHF6, DCAF15, RPS4X, PSMB1, SEC24C, COX6C, SKA1, ARHGEF3, RND2, PLXNB2, GULP1, PSMD11, PEAK1, ZNF710, TIMM17B, CSPP1, TEF, OGG1, CEP44, DIDO1, C5orf24, MRPL4, SDHAF1, ZNF761, GGT7, CPEB4, GSTM4, GPX4, ZNF569, SMCO4, SANBR, ZNF845, MIF4GD, IGF1R, SLC35D2, MON1A, YPEL3, EPN2, KLHDC3, MALSU1, ZSWIM3, CNOT11, YTHDC1, TTLL4, NAA10, FBXL5, ADCY6, FBXW5, MBTPS2, POLR2I, ALG6, ARL8A, MITD1, FAM221A, TAPT1, PSMD1, KLHL15, DRG2, MRPS15, RBMX2, LRWD1, TSLIG3C, ZNF611, S100A13, UBALD1, EIF2S3, GLMN, RMDN2, PKD2, TAOK3, DCUN1D2, ALDOC, RANGAP1, PTPRK, PGAP1, SMNDC1, FAM20C, RPAP3, RFXANK, PIH1D1, SMS, LETMD1, DBN1, PSMD3, LSM10, RICTOR, OFD1, LAMTOR4, CLINT1, DIP2C, IARS1, RB1, AUH, BCL6, EDF1, IFT22, PDZD11, GRSF1, MAPRE3, TBC1D1, WBP4, ARHGEF2, SPMIP4, NBPF1, METTL26, KLHL4, ANXA6, TOR4A, PHRF1, CCDC126, RPS6KC1, SOCS2, SEPTIN8, ZNF133, TPMT, SEL1L3, AKAP8, FAM193B, LZTS3, NDUFAF4, KATNAL2, TAB1, ZNF143, DXO, NEK6, C9orf72, UBE3A, TMED5, KIF7, RGS20, DIAPH3, ATP9A, EXD3, YIPF4, SLC7A1, GSTM3, FAXDC2, TSEN34, DLD, STAG2, RINT1, PRCP, TMEM41B, HTATSF1, CAMTA1, NEK3, MAFG, ING4, PDCD5, FASTKD1, SMPD2, DENND1B, CGREF1, COA1, ANKRD17, GUK1, TIMM8A, DCTN1, PRPF6, GALNT11, AIMP2, RAB24, AAMDC, LSM11, TRMT11, CABLES2, ZNF83, TACO1, DCTN4, MT-ND1, CLCN5, ADCK1, N4BP2L2, LACTB2, CERT1, MYO10, PUM1, MFSD6, PDE4DIP, CDC34, NFASC, ABCB8, ZDHHC18, AP1S2, TBC1D22A, PHKA1, PBDC1, SCML2, CEACAM19, SMIM7, LRP2BP, SGSM2, REXO4, ZNF395, TRIM45, METTL1, C6orf120, CARNMT1, RIN2, CDC42BPA, DLG5, GFM1, ANKRD49, PIR, APBB1, PECR, ZNF558, GTPBP1, PSMG2, PIGF, MTLN, TMEM147, TMEM51, CHD2, PPIL6, CCDC50, ACADSB, ARF5, TCEANC, ARF1, MAP2K1, SNRNP35, ZBTB47, HSPH1, NLRP1, EP300, KIZ, AFG3L2, SCG2, QRICH1, ATP1B3, BARD1, PSTK, SRPRB, BCR, SLC35G1, LFNG, ADH5, FBXL20, MT-ND3, LTV1, TBC1D23, SPACA9, POLG, TMEM38B, URI1, AGK, RBPJ, C2orf92, ARID5B, ATP13A1, ANKZF1, KLHL20, SPSB3, PIAS1, ZFP69, ERCC6L, TSC2, FKBP14, NOTCH2, CMTM6, CD320, RCN3, ZNF28, MAGT1, AFF4, H1-0, MED14, LMAN2L, CGNL1, SOD1, SLC22A23, SMARCD2, OXR1, FAABTP, LRRC75B, TMEM50B, PPP1R9B, PLD1, SAMD14, MPI, CCNG2, ZNF433, GPR3, FASTKD4, IDH3A, CCDC171, AKAP11, YLPM1, FOXP4, USP25, RNF145, KXD1, ICA1L, LIPA, ZNF675, ZC3H7B, RNF41, DNAJC1, TRIM13, ZW10, TMEM126B, STARD3NL, RAB5A, ZFHX2, NCOR1, MRPS33, CXXC5, PPP2R1B, MFAP1, ENTPD6, ZNF593, CDYL, DDI2, PRR13, CSNK1G3, PLEKHJ1, INPPL1, IER3IP1, PTPN2, UPF2, RBSN, MRS2, NF1, TECR, HAGH, TAF12, RAB3GAP2, COX5A, MT-ND4, RABEP1, VBP1, SBF1, MPRIP, TMC7, NETO2, TP53BP2, OGFR
Column: mmc2.xlsx-Sign_Cor_Genes-Significantly_correlating_Genes_for_R124

Genes (781): SIPA1, ZNF132, PARD3, STRADB, LGR4, SLC31A2, CTSD, CREM, RPL12, KIF3A, MTF1, RPL15, RPL13, MED1, SECISBP2, RPS8, RECQL, ZNF33B, DPP9, MMP15, C12orf43, ZNF821, SLC35A2, ANKRD36, SPSB1, UNC119, MED27, ALDH1B1, SQSTM1, DRAP1, TMEM41B, CTSL, PIP5K1A, HLA-DMA, MRPL20, RPL36AL, MPDZ, TRAF1, SET, TMEM106B, PLEKHG3, CNOT3, TSTD2, BOC, RHOF, OAS3, ZNF605, BPNT1, UBE2J2, NCEH1, TMEM79, SLC52A2, PARP10, UPP1, RPL14, HNRNPC, RSKR, ZNF140, ZNF638, ARHGAP18, SYAP1, TUBA1B, RPAP2, KPNA5, ATG3, MVB12A, FASTKD2, ADGRE5, APTX, FBXL4, ARPC4, CRELD2, MYEF2, LRP5, RGS12, PLP2, DNAJC18, ZNF428, RUFY2, PPM1L, TBXA2R, EIF4E, LDB1, ERLEC1, YLPM1, HELZ2, LAMB3, PDIA6, ENTPD6, RPL23, PCCB, MFSD1, ANKRD50, KLHL23, RREB1, CCNL1, APMAP, PYGB, LRP6, NTPCR, PCYOX1L, ICAM3, ZC4H2, RPS24, SNUPN, IP6K2, SPTY2D1, TMEM54, PTPMT1, RFXAP, TNFSF12, TMEM183A, TCIRG1, TUBA1A, PLXNB1, CELSR2, PWWP2B, ANP32A, RPL7A, CEP68, DBN1, PRR13, KLF12, ADRM1, STX4, LIMS1, MISP3, FHIT, MLLT1, TMEM94, SPTSSA, TMEM87A, KIF2A, ABRAXAS2, HNRNPUL2, ZNF248, LGALS1, HMG20B, SNRK, CADM4, CHSY1, TMEM223, AKAP7, PSMD4, FKBP1C, KAT14, COQ10B, PSMD9, DAD1, SNN, PARP12, SMYD3, GOLGA8A, KIAA1143, PIP5KL1, MGAT2, C2orf69, BPTF, REEP3, CCDC85C, UBE2O, TRAPPC3, APC, RAB27A, SMIM29, TDRD3, TMEM187, CARD19, ACIN1, PCSK1N, BSCL2, SLC39A11, ZNF510, TMEM258, TSR3, STYX, FHIP1B, GALM, AHCYL2, SUGP1, DUSP11, SEMA6C, ELOVL1, KLHL13, WDSUB1, CAMK4, MOGS, RPRD2, SEC61G, MAN2A2, TMED10, TTC13, HAGH, ITGB1BP1, P3H1, S100A10, LUZP1, EMP1, ZNF286A, ITGA5, FLVCR2, PPIC, NFKB2, ZNF346, SCCPDH, GNPNAT1, PAIP1, SENP5, ZNF141, PTS, ANXA4, RCN1, MVB12B, PIGX, LDAH, SH3YL1, PLA2G4C, KLHL7, SLK, PAQR7, CYFIP2, STT3A, ATPAF1, ZKSCAN2, WDR83, FAAP20, KLF6, ABCA3, TLK2, SALL2, TAX1BP3, MOB1A, SPATA2, NUP88, NPIPB5, ARVCF, CTXN1, ABCC2, KIAA1549, IFIT3, HSP90AB1, DHX58, IP6K1, BCL9, THEMIS2, CIB1, CTCF, RRAGC, RAB3IL1, STX2, IL17RD, PUM1, PSENEN, RAB22A, GMPPA, SLC71A2, MKS1, IKZF2, ENAH, EML3, WNT2B, PIGL, DIDO1, FBXL12, DENND11, MFN1, GALK1, GVQW3, MAP2, PI4K2B, RPSA, SDHD, YTHDC2, SMARCA5, MARCHF9, HMOX1, SMU1, TMEM43, SLC66A3, BRD7, TICAM1, UBE2Q1, TRIP10, TBX2, PATL1, PCDH7, RPL4, SORT1, AP1M1, GPER1, RPS6, ERRFI1, NLGN1, H3-3A, ILRUN, GADD45GIP1, LURAP1, CYP4V2, SLTM, EFHD2, NANS, ZBTB12, RABIF, CYB561D2, SH3GL1, R3HDM2, ELP1, SRPRA, RBM23, KIAA0232, MX1, TMEM101, AGTPBP1, PLIN3, FUCA2, NFKBIE, LY6E, PMM2, TENM3, SELENOS, FOSL1, ZNF277, DPYSL4, ADORA2B, MRPL17, TSKU, LANCL1, RPL6, PARP14, CD164, ALG3, PACSIN3, EPRS1, IDH2, RPL31, EDEM1, NELFA, RER1, PLCD1, KANTR, BCL10, GON4L, PRXL2C, HYLS1, ITPRIPL2, GDF11, MYH10, TRIM3, CEP164, IL17RC, ZNF664, SYT11, C4orf33, GBA2, NFIC, TTPAL, ELF4, CCT3, DDX42, KHDC1, OSBPL11, NPM1, TMEM41A, TERF2IP, RANBP6, SPATC1L, ZNF586, ASPHD2, SLC35E4, RNF130, RAB3GAP2, GPD2, EP400, SSR1, RASA2, IFI6, MACIR, NDRG1, SEC31B, ERO1A, COPE, ITPR3, CD44, RNF19B, SMAGP, SLC35B2, YDJC, TKT, TPCN2, FAM174C, ANKRD13D, SNTA1, BRF2, FOXK2, MICOS13, CPS1, EHMT2, TESK2, ATF1, ARL15, NPC1, STAP2, DMXL2, RAB9B, MAP3K6, SERPINE1, RITA1, DENND3, ZNF84, SMN2, DAPK1, HIP1R, MAPT, TMA7, TSPYL4, FUT4, ZNF783, CTU1, CDC26, AXL, IRAK2, ARL10, STARD8, COMMD10, LRTOMT, RPP25, HSD3B7, C1S, TRANK1, SMARCA4, KIAA1958, RPS23, POFUT1, APBA3, MRFAP1L1, ISY1, SEC61A1, CPOX, RIN1, ARPC1B, SMIM12, RALGPS1, PRRX1, TEAD1, SLC61A1, GOLPH3, ANGPTL2, POLDIP2, TMEM126A, ETHE1, TMX3, NPIPB4, TMEM109, IFNGR2, POGZ, KDM3B, RNF213, UNC13B, SAP30BP, ARRB2, BRSK1, SNX21, SLC67A1, RPS2, NT5DC2, KDM3A, TCEAL9, CD302, ST3GAL4, C19orf53, NUCB2, DHX40, BCOR, CLHC1, TDG, SUSD2, BBS5, SAR1A, GJC1, NAP1L4, MED18, LRP11, DHFR, ADGRA2, PDIA5, CORO6, PNN, JOSD2, IGF2BP3, RTKN2, MMP11, SPIN3, CIAO3, PTGR1, OBI1, NPDC1, TANC1, PODXL2, NPEPPS, RHOG, LSAMP, ZNF577, KLHL9, EVL, ISG15, EHBP1L1, SH3BGRL3, ZNF26, NUDT16L1, SLC39A14, NRIP1, DPAGT1, TIMM29, SSBP3, ZFP91, ZNF71, AIFM2, MAP10, INAFM1, PREPL, FAM171A2, AP5M1, FAM131A, KATNB1, ZNF232, RPS6KA4, VMP1, TP53BP2, NAT1, IFI35, PTRH1, GSTO1, PTPN4, ATG5, PARP9, ZFX, RASA3, RNF26, SUPT7L, KDELR3, DCTN4, ARGLU1, MBOAT2, ADM2, MYO15B, MAGT1, UBXN2B, BAG4, ARRDC2, SEC23IP, RAB29, RELB, NOP14, NFX1, FAH, AAMDC, TRAK1, ZFP62, UBFD1, SLC8B1, TNPO3, ILDR2, SUPT3H, COPG2, DHRS4, CCDC22, CCNJL, TNFRSF19, RPL18, NUMB, SLC25A43, POMP, NUP133, VPS26A, NUDT22, GPRASP1, TM4SF1, CDK16, PDE7A, EIF2S3B, KLHDC4, TERF1, PITPNM2, RPN1, NONO, TAP1, ZNHIT2, EFNA3, VWA8, NMI, SINHCAF, AURKAIP1, CMTM1, HIPK3, RPL7L1, SLX9, ANK3, EEF1AKMT3, HYI, STAU2, TRIM47, ARMCX1, CTSC, PGBD4, SHC3, FAM185A, DPYSL3, CAVIN4, CUTC, YTHDC1, ZFP36, RNF150, SREBF1, ZNF37A, ZNF48, JUNB, ARL2, MYDGF, ZMYM4, TMSB10, ZNF322, FNDC3A, TMEM91, EPB41, ARFGAP1, CASKIN2, CACNA1A, BLTP3A, SHROOM1, ZNF594, TUBB, DMAC1, AGBL5, ASPHD1, TRAPPC4, ZNF687, UNC93B1, MELTF, TBCEL, PEX6, GLI4, NBEA, NUPR1, VPS16, SHARPIN, LIAT1, VCPIP1, SMOX, VAMP4, MTMR11, CSTB, HOMER1, OSCP1, PEX16, UBTD1, SLC2A10, SFT2D1, CCDC120, RBM22, RNF187, MMP14, PRDX5, TYW1, SPCS2, ANXA7, PHLDA2, KCND1, FUT8, IL10RB, MTG2, HNRNPK, HEMK2, ZBTB5, ARHGEF19, KDELR2, ADAM17, INTS5, HERC6, MICALL2, CREB1, TGIF1, PRPSAP2, SDHC, PCDHGC3, LMNA, NCLN, MRPL34, ISG20, TMEM18, KRABD3, MRPL41, ZDHHC21, RBM19, MPV17, ALKBH3, GPLD1, TMEM179B, ZNF852, SGPP1, DHRS4L2, PJA1, TTC39C, PKIG, ZNF721, TAF13, ZNF552, UCHL1, NAGA, PLPP6, PIGM, KCTD1, P2RX4, NUP98, C1R, CEBPD, SPATA20, TRIB3, DNAJA1, GPR3, TMEM141, SDF2L1, ERLIN1, PLCB3, SDC4, STN1, RPS15A, GOLT1B, NT5C3B, CEP112, CAMSAP1, DOHH, RPL10A, FBXO6, KIDINS220, SNX16, COX14, GNA11, ACTR8, CX3CL1, PLOD1, KIAA1586, LRRC49, CHRAC1, UNC50, VAMP7, SMPDL3A, FOSL2, DUSP5, ELK3, PCNX3, STEAP1, STAT1, PTOV1, SUMO2, GALNT16, SOX4, CYTH2, PRR36, EPB41L5, SRRM2, RPL5, PTGFRN, KCTD18, SETD2, PLPP5, SPHK1, APOM, TMEM138, NR1H3, TAF12, THSD1, MUS81, MBTD1, PLXND1, NPIPB3, STK4, PLCD4, SDHAF2, RPS3A, PDE8A, SHFL
Column: mmc2.xlsx-Sign_Cor_Genes-Significantly_correlating_Genes_for_rNDV-F0-GFP

Paper: PMC11060958
